Paper: PMC11378584
Source: Rummagene, which extracts columns of genes from supplementary tables. Genes are given as human symbols even where the study used another organism, and not in the table's order.

Column: 13062_2024_Article_522.nxml-Table_2-Gene_Symbol
Genes (8): ARL6IP5 ATRNL1 CD81 CDH18 PDHB PROC TMED7 TSG101
